Gene lists read by software from the paper's tables and supplementary files (Rummagene). Names were converted to human gene symbols, whatever the organism studied; row order is not kept.

Genes (9): ANGPTL4, ARRDC3, CKM, MYL11, ODC1, SCO1, SLC16A9, TNNT3, XPO1
Column: 41537_2019_Article_92.nxml--Human_homolog_s
Caption: this study (minimum, mean and maximum RNA integrity numbers (RIN) were 8.30, 9.37 and **1**  Differentially expressed genes significantly associated with exposure to clozapine. Statistics for all detectable genes are given in Supplementary Table 5CKMSCO1ARRDC3XPO1ODC1PTGDS; LCN6; LCN15; LCN9; LCN1; LCN10; OBP2A; AL355987.1; LCNL1; LCN8; OBP2B; PAEPMYLPF−SLC16A9TNNT3ANGPTL4

Paper: PMC6997376
